Paper: PMC12063144 (part 2 of 2)
Source: Rummagene, which extracts columns of genes from supplementary tables. Genes are given as human symbols even where the study used another organism, and not in the table's order.

Column: mmc3.xlsx-Sheet1-NCI-H358-DTP-cluster4-signature_gene
Genes (773): KRTAP5-10 DOCK2 OR10A2 EMP2 DNAI7 PDE8B ARAP3 PRSS58 LIPK KLRC4-KLRK1 C1QTNF1 PDE2A CNNM1 JMJD8 PHAX GNAZ RBM27 PCDHGA8 CD163 NCAPD2 TUBE1 SOBP FERRY3 LY6G5C LRRN2 TMEM59L OR4S2 ROBO3 AKAP3 RAI2 SYT3 WFIKKN2 ZNF708 ADAM22 TMEM86A INSRR NPBWR1 C14orf39 KIAA1549L BOD1L2 APBB3 CD300A PROKR1 PPFIBP2 RNASE8 ATP1B4 OR2F1 SEPTIN5 COMMD10 TCP11X2 OBP2A PCDHGA6 SPATA31F3 CHST4 FANK1 C11orf16 RNF212B CT45A10 GALC VIPR2 PPP4C ATN1 F2RL1 GOLGA7B PRRG3 CD300LB PHF20 NBPF4 GRIA1 DCP1B ASGR2 GIMAP8 CHP2 CHD1 TMEM178B RIMS4 UCN3 KRTAP12-2 KLK4 MYOT FAM25A ABCC8 HOXA5 ATF7IP2 HOXC11 FAM124A MRGPRD MTX3 HNF4A ARHGAP31 SERPINA7 IFI35 NTF3 ADM2 ZFHX4 SIX2 SH2D4B NKX2-3 PCDHGB3 PRR23E CD27 SMARCB1 HHEX EFS PAK5 PKP2 RRP36 PTPN7 GFM2 EPS8 F2RL2 SYCE2 ADGRD1 LINGO1 CDC23 FUT7 TMEM121 ENO4 SOX5 PCDHB16 ZNF425 ZUP1 MRGPRF CAMK2A ADAMTS2 SGCD KCNIP1 ACSL4 POTEH OLR1 WDR86 BHLHE23 ENO2 UNC5A KLK14 KRTAP10-1 BLNK KCNA6 JPH2 OR56A5 CCDC166 FAM3B HS6ST3 KLRD1 PKLR SLC22A7 PPIP5K2 ITGAL TMPRSS13 ACCSL PRELP BTNL8 KCNH6 CPLX2 OR2B11 ADIPOR2 SERPINB1 BHLHE41 ATP6V0E1 S100Z BATF2 CDC42EP2 HOXC4 RTEL1 LYSMD3 KRTAP5-11 SFRP1 CYP4F11 GDF10 HCK PCDHGA7 KISS1 GPR20 HEATR4 TUBA3C AVP PGLYRP4 PRKDC DBN1 KIR2DL1 RPS23 LYPD2 LGI1 ZIC5 KRAS EIF4EBP3 MYL4 LRRC4B DRC5 CACNA1F RAD52 SEPTIN8 FERD3L TNS1 SMCO2 TSPAN11 WNT8A GPRC5C ANXA9 OPTC FXYD2 GPX3 POU3F2 MLN DLX6 SEC14L3 DCP2 H4C16 RNF39 PIWIL3 WNT7A MYL7 IPO8 OXT HOXC13 ACTL6B ADAMTSL2 OOEP VDAC1 OR2W3 OR4C6 REEP1 MYL10 PCDHGB6 PCDHGA11 GUCY2C RSPO1 PSMB4 TERB1 MRAP SAPCD1 IRS4 MUC2 KRT27 SIGLEC1 FPR3 THY1 ATP12A YARS2 PGRMC1 PCDHGB5 TRARG1 ITGAD OR7D2 KPNA1 RASSF2 P2RX6 RIMBP2 MYO1H LGALS14 DPRX DDX43 PRTFDC1 ARHGEF11 HOXA11 GFRA4 PRH1 DDI2 SPRR2D ZNF415 KLRK1 SLC36A2 SH3GL2 OR3A2 COL5A1 TDRP GNPDA1 RASGRF1 DNM1L SCOC LAMA3 TAGAP PCDHGA3 LRRC63 GRIN2B REC8 GJB3 FAM110C SPEF1 LMNTD1 CD300LG A2ML1 THNSL2 SERPINA3 LCK PCDHGB7 ANKRD31 HMGCR H2AC1 SPRR2E TRIM11 NPTX2 CLEC12A OR5H2 CRLS1 MILR1 SNPH MGST1 KCNN3 CD300C PCP4 NPIPB4 SLC16A7 BDKRB2 KIAA1210 C22orf42 CFAP61 CYP2C19 ATF7IP HTRA4 TMEM167A OR51B2 HTR4 KIF20A CCNO NANOG QPRT CXCL14 C3orf85 TAPBPL H3-5 DEFB127 REEP2 PACSIN1 CDC42SE2 FNDC1 SEC14L4 ADCYAP1R1 VWA2 GUCA1B IDNK BTNL3 CD300E H2BC1 ASIP SIGLEC9 FCF1 SEPTIN14 RBP4 MLNR SLIT3 GGTLC2 SLC6A12 CNGA2 DUSP15 RGS8 SLC7A7 GCNT4 PZP TEKT4 RBP2 SCRG1 MEGF10 ZNF384 KCNK13 IRF9 GPATCH4 ORM1 PKD2L2 KRTAP10-6 MAP3K7 ZNF613 SLC52A3 STX1B PLAT OR2V1 ARSK LMO3 SLC7A4 ELOVL2 ANKRD29 HTR7 ZP1 ZNF735 TCHHL1 MRGPRX4 MAGEC2 TSBP1 KCNB1 TMEM119 KCNT1 PPFIBP1 XKR4 ROBO4 RSPO4 CLEC4G BHLHE22 CRACR2A FXYD6 LRTM2 SLC4A11 LPAR5 MUC12 C3orf22 PAIP2 ALOX15 PRSS1 SLC25A13 PCDHGB2 SERPING1 PECAM1 RGS20 PRM1 STK10 KCNA5 HAND2 PI15 FAM131B B3GAT1 VASH1 KLRC3 RBM17 NDRG2 H2AJ SIX3 SOWAHD DUXA PLCZ1 NOVA1 POU4F3 ETFBKMT ALX4 ACY3 SRA1 NUAK1 PCDHB8 FLI1 GABRE HLA-DQB1 STARD4 ILDR2 RASL10A SAMD10 SLC43A3 CLEC2D RBP5 ADRA1D PCDHGA12 DEFB129 MIS18BP1 SLC7A8 TAS2R8 LRRC66 DEFB125 FGF6 FAM167A S100G KCNJ5 RBAK HBEGF SSPN NRIP2 SNCB RESF1 TMEM52B ONECUT3 MXD3 DDX47 BCAT1 PPIC ZNRF4 LYZL1 TRIM72 KRT6B MRPS18A H2AP CLEC7A AP4S1 ATP6V0E2 HTR2A MT1M ZNF577 UNC5B HLA-DPB1 TMEM130 ENG EVL AIFM3 ZNF346 HBA2 THSD1 KIR2DS5 CKMT2 C20orf96 MARK1 URM1 BHMT NPHS2 NTSR1 HYDIN DACT1 FAM186A DEFB126 PCDHGA10 SLC35G1 TCF7L1 DDX11 MUC3A GFRA3 ANO2 PCDHGC3 LMO1 H2BW1 ARL4D SPATA31G1 AKR1B1 ARL14EPL HOXB3 CPN1 CCDC160 DAO TMEM170B ICAM1 TAS2R46 PDE6A STXBP6 BPIFA3 DRICH1 CACNA2D4 PAEP HSPA12B PABPN1L TFAP2B AMN1 SLC27A6 ADARB2 PGF HOXB6 FAM229B CCDC22 APCDD1L ARHGDIG GCNT7 MAPK4 DENND5B NRTN FOXN4 KLRC1 OR5A1 ACTL9 RBP3 SLC22A6 MOGAT3 FCHSD1 BCL2L14 PLEKHA5 ZNF679 GHRHR MOGAT2 DEFB128 SLC22A4 GAA ATP5MJ SPRR1B CCDC112 SCNN1G PIANP KLK10 SLC35A4 KLK5 LVRN LRFN5 SMYD2 GIN1 PSTPIP1 UBLCP1 RP1L1 SERPINB9 NIBAN3 PTHLH INTS13 PPM1H ZNF804B ACSL6 ANKRD40CL RLN3 ACSM6 BPIFA2 SOHLH1 GH2 STRAP CLGN ING4 VSX1 EIF5AL1 FCRL3 ITGA5 SGK2 MAP10 EAPP CLSTN3 C12orf71 FBXL4 ADTRP PDCD11 THBS3 FOXQ1 TYRP1 SEMA5A SDK2 XG PDZD4 PTGS1 GSTA1 SLC36A3 PRPF6 OAS2 ZNF883 ZGLP1 PYDC1 HOXB4 RND1 MPP2 KBTBD4 CRHBP OR11G2 TSLP S100A7A PCDHGC5 OR4E2 IL10RA N4BP2L2 SV2A JAKMIP2 KLHL29 GIP CAVIN3 PHF23 NEURL1B PAX5 RASSF8 DKK3 S100A8 RBP1 ARHGDIB PCDHGA9 IL2RA ARHGAP36 GLRA1 ANKRD62 UPF2 TSPAN6 FPR1 PCDHGA5 DHRS4L2 ATP5MG TENM2 OR1N1 SAMD9 CD300LD ZBTB44 FGF4 INAVA SSX1 FCRL2 ZNF816 STK38L CORO2B F2RL3 TM2D3 TRIM55 FGF23 RNASE6 GAPDH NLRP8 GALNT8 KLRC2 DACT2 KLHL3 FGFR1OP2 ENPP5 H3-4 PCDHGB4 RAD50 GYG1 TAS2R43 BLK TBCE TLL2 RNF220 CPA2 APOH RNFT1 CHI3L1 LHX5 PCDHB15 NME5 ADGB PLCE1 CDH22 VXN ACACB OR1A1 AKR1C4 LRRC74B CFAP300 COMMD2 RARS1 C19orf81 ETFRF1 HRH3 SVOP KIF19 SYT14 NFASC KLHL42 APC MAGOHB TICRR PRB3 C5orf52 FAM171A1 IQSEC3 EFCAB3 ARHGEF40 OR2T8 COL27A1 MYH6 IFFO1 KRT25 SHFL CHRNB3 BMP7 SHANK1 PROKR2 OR4N5 ABCG1 C12orf56 RPTN NDUFA9 LDHB OR52N4 HOXA6 PRR9 MYT1 CIMIP2A C8orf74 FZD9 CDH16 ACTA1 GLB1L3 PDYN TRIM10 HOXA13 FXYD6-FXYD2 ANTXR1 TVP23A FNDC10 FOLH1 STRIP2 AP5Z1 C1QL3 OSBP2 RBFOX3 UTP14C FEZ1 HLA-F TSPAN9 TBC1D8B SLC35B2 ZFR2 RET SNRPB2 KIAA0319 MAP7D3 MED21 MYOG APOLD1 ASPHD2 SLC6A13 THBS2 MANSC4 GAGE2C

Column: mmc3.xlsx-Sheet1-NCI-H358-DTP-cluster4-signature_gene_protein_coding_gene
Genes (731): GNAZ FCF1 ARAP3 LCK KIAA1549L MPP2 ZFHX4 BDKRB2 CLEC12A SRA1 PRPF6 C5orf52 GAPDH RNASE8 MLNR KLHL42 MOGAT2 GCNT7 KIR2DS5 GALC DUSP15 PDE8B APOH RBAK DBN1 BTNL8 TMEM130 COL5A1 ADAMTSL2 GUCA1B PABPN1L FERD3L INTS13 BPIFA3 MRGPRF LYSMD3 OBP2A A2ML1 HTR7 RPS23 RRP36 ING4 BHLHE23 CLEC7A GRIA1 GFM2 LMO3 ACCSL MAP3K7 ATP12A LYPD2 CHRNB3 TNS1 PRB3 GCNT4 ZUP1 RNF212B RBP5 PHF23 MUC12 ACTA1 TMEM52B KLHL29 OSBP2 KLRC3 URM1 JPH2 TERB1 VIPR2 TRIM10 SEC14L3 CKMT2 MED21 OR52N4 ADRA1D BLK HOXA11 ZNF679 CD27 TMEM167A PPIC CDH22 DOCK2 SNRPB2 HYDIN TDRP GFRA4 RBP1 PLCE1 ADTRP LHX5 ZBTB44 NPBWR1 RNASE6 KLK4 ANKRD62 CACNA1F VWA2 NDUFA9 FAM167A SFRP1 HOXA13 FAM3B ARHGDIG SIX2 C11orf16 KIR2DL1 OR5H2 PHAX PKLR TLL2 ZFR2 ATP1B4 S100Z COMMD2 RPTN IQSEC3 SPRR2E OR2W3 TSPAN11 SLC27A6 HAND2 OR1N1 FOXN4 CD300C GALNT8 ATF7IP2 OR4E2 RNF39 VSX1 S100A7A PYDC1 SAMD10 AKR1C4 EMP2 HHEX REEP2 TAS2R8 BHLHE22 TSBP1 GGTLC2 TRIM55 RET DENND5B FAM131B SLC6A13 TENM2 GIP TFAP2B PDE6A NRIP2 DACT2 RBP2 ANKRD31 HSPA12B DUXA HTRA4 FNDC10 HS6ST3 SSPN C20orf96 CPLX2 NRTN CD300LD FAM110C CFAP61 RTEL1 RGS20 KLRD1 OR11G2 POU3F2 LMNTD1 NANOG GUCY2C KCNA5 INAVA CCNO OR5A1 CNGA2 GHRHR ARHGDIB TRIM11 KBTBD4 ZNF425 BHLHE41 FAM229B SPATA31G1 PTGS1 KRTAP10-6 N4BP2L2 ACSL4 CAVIN3 MT1M LRRC63 VDAC1 GPATCH4 KLK14 RSPO4 PDE2A ACSM6 ARL14EPL DDX11 APCDD1L BATF2 POU4F3 PCP4 C22orf42 PRR9 MUC3A FAM124A ZNF804B SPRR2D TRIM72 C12orf71 MANSC4 KIAA1210 ZNF735 RIMS4 C1QTNF1 ICAM1 DRC5 PDCD11 OXT RBM27 STARD4 ABCC8 RNFT1 CD300LB ATP5MG PROKR2 TCHHL1 GDF10 LINGO1 LRRC66 KCNA6 PSMB4 TAS2R43 SERPINA7 SH2D4B ARHGAP36 THY1 SHANK1 NKX2-3 HLA-F SOBP OOEP SLC22A6 SNPH LVRN EIF5AL1 GJB3 SLC22A7 GOLGA7B FANK1 SPEF1 RSPO1 NOVA1 VASH1 ALOX15 DCP2 HOXC13 PIANP PHF20 ATF7IP SNCB SOX5 PPFIBP2 ROBO4 KISS1 SLC35G1 NUAK1 PACSIN1 ZNF816 FGF6 HBEGF ACSL6 RBP4 PPM1H ETFBKMT RGS8 PRKDC ADGRD1 TBCE RLN3 FERRY3 XG SLC4A11 IL2RA ADAMTS2 SLC35A4 JMJD8 HEATR4 PKP2 CORO2B MRPS18A LRRC74B MYL4 SEC14L4 AMN1 NFASC FPR3 F2RL3 CHD1 ROBO3 CRHBP OR51B2 TMEM178B KCNJ5 ZNF415 MAGEC2 CD300E RASSF2 C3orf85 KLK5 CDC23 RAI2 SERPINA3 GIN1 MYH6 KRAS CPN1 SCNN1G HOXA6 ANTXR1 TICRR POTEH OR2F1 FGF23 FGFR1OP2 SYCE2 FEZ1 ARL4D MAP10 WNT8A HMGCR IL10RA OAS2 FXYD2 JAKMIP2 C19orf81 KPNA1 PTHLH CD300A TMEM119 NCAPD2 RNF220 TEKT4 SEMA5A SCRG1 SLC36A2 OR1A1 PGLYRP4 BOD1L2 MAP7D3 PRSS58 SLC36A3 IFI35 FPR1 CFAP300 YARS2 CLSTN3 ZP1 TMPRSS13 DEFB125 GPRC5C ZGLP1 OR4S2 TYRP1 PAEP PDYN MARK1 HTR4 KCNT1 ADM2 ENO4 ACTL6B IRF9 SAMD9 ANKRD29 DLX6 ALX4 FCRL3 ATP6V0E1 SPRR1B P2RX6 PKD2L2 OR4C6 MYL7 PRM1 SLC7A4 SMCO2 STXBP6 TM2D3 HLA-DQB1 PLCZ1 NTSR1 SERPINB1 DDX47 SVOP GPX3 INSRR MUC2 CRLS1 ITGAD HBA2 GH2 GRIN2B SLC35B2 CRACR2A CCDC112 PPFIBP1 LY6G5C ZNF577 LAMA3 APOLD1 THBS2 ENG FCHSD1 KRT6B APC LPAR5 FXYD6 RBFOX3 NPIPB4 MLN DACT1 TMEM121 ADIPOR2 ARSK ORM1 TCF7L1 DEFB127 CCDC160 SERPINB9 PAK5 TAPBPL PSTPIP1 KCNIP1 CYP2C19 BHMT BLNK FGF4 SYT14 PRELP SLC6A12 NPTX2 RASL10A RND1 FBXL4 EFS SDK2 ATN1 NME5 OR4N5 CAMK2A ASIP GLB1L3 SLC52A3 SIGLEC9 NBPF4 GFRA3 PZP HNF4A DEFB128 KLRK1 EAPP FAM25A THNSL2 AVP KIF20A KCNH6 SCOC PRH1 HOXA5 TMEM170B ELOVL2 NDRG2 IPO8 DNM1L SGCD KCNK13 TSPAN6 HRH3 MILR1 MRGPRD SV2A ZNF346 THBS3 ONECUT3 LYZL1 OR2V1 IRS4 MYOT CDC42EP2 OR2B11 CACNA2D4 C14orf39 FCRL2 ADARB2 AKAP3 OR7D2 C8orf74 PAX5 SERPING1 SLC16A7 OLR1 AKR1B1 CYP4F11 SAPCD1 REC8 MOGAT3 ZNF384 ILDR2 SLC22A4 ITGAL LMO1 IFFO1 GLRA1 MXD3 B3GAT1 NLRP8 FAM171A1 CIMIP2A UCN3 S100A8 PGRMC1 SIX3 MYOG KCNN3 ITGA5 TUBE1 NEURL1B CLEC4G AIFM3 ACY3 HOXC4 UPF2 KRTAP10-1 CCDC22 DEFB126 ACACB S100G SGK2 SMARCB1 ARHGEF11 CHST4 ADAM22 ACTL9 KRTAP5-10 MAPK4 UBLCP1 APBB3 SLC25A13 DAO OR10A2 WDR86 LRRN2 DDI2 MIS18BP1 SSX1 ARHGAP31 SOWAHD F2RL2 UTP14C KIAA0319 IDNK BTNL3 TVP23A MEGF10 ANXA9 RAD52 HOXB3 ATP6V0E2 SLC7A8 PGF BCL2L14 PI15 CHP2 FLI1 ENO2 MAGOHB FAM186A GNPDA1 THSD1 ZNRF4 KLRC2 KRT25 NPHS2 PPP4C ZNF613 AP4S1 KRT27 CLEC2D TUBA3C MRGPRX4 MYT1 GPR20 KLHL3 WFIKKN2 TMEM59L KLK10 BMP7 HOXC11 FNDC1 MTX3 RBP3 FZD9 SMYD2 DHRS4L2 DRICH1 LRTM2 RIMBP2 RASSF8 CXCL14 GAGE2C KCNB1 TSLP TRARG1 ZNF708 GYG1 CDH16 LRFN5 C12orf56 ASPHD2 ARHGEF40 HOXB4 HOXB6 EVL PPIP5K2 ADCYAP1R1 SYT3 HCK ASGR2 STK38L KRTAP12-2 STRAP LDHB TAGAP RASGRF1 CD163 PDZD4 KLRC1 FOLH1 KRTAP5-11 WNT7A MRAP STRIP2 RP1L1 VXN ZIC5 C1QL3 GABRE CD300LG TBC1D8B LIPK OPTC FOXQ1 PIWIL3 F2RL1 STX1B SIGLEC1 TMEM86A PAIP2 CHI3L1 RBM17 ANKRD40CL AP5Z1 DEFB129 C3orf22 DDX43 MYL10 ABCG1 SH3GL2 TSPAN9 PRTFDC1 CDC42SE2 MGST1 GSTA1 CCDC166 TAS2R46 PLEKHA5 CT45A10 ETFRF1 PRRG3 GAA LRRC4B PLAT ADGB GIMAP8 DCP1B REEP1 NTF3 COMMD10 OR56A5 QPRT ANO2 EPS8 PRSS1 RAD50 PROKR1 DPRX UNC5B LGALS14 SOHLH1 SLIT3 STK10 EFCAB3 LGI1 COL27A1 BCAT1 PECAM1 OR3A2 CNNM1 FUT7 SLC43A3 KIF19 BPIFA2 OR2T8 MYO1H XKR4 HLA-DPB1 CLGN PTPN7 UNC5A HTR2A DKK3 SLC7A7 TCP11X2 CPA2 ENPP5 EIF4EBP3

Column: mmc4.xlsx-Sheet1-Cluster3_sub-network1__one-layer_node_gene
Genes (69): C1QA ZEB2 PKD2 CORO1C F13A1 NOTCH2 SNTB2 SPI1 HYPK SLFN5 HSD17B14 NBL1 RIN3 PDGFRA SLC8A1 LUM FIBIN RPP25 SLC15A3 MS4A4A VGLL3 TIMP2 FAM168A CCR1 COX5A KCNMA1 TLR4 MRPS15 RHOG ARSB MDFIC RARRES2 LPCAT2 RENBP ADORA3 NBPF14 TLR2 SLCO2B1 C3AR1 FPR3 SAMHD1 P2RX4 PILRA SLC7A7 IFI30 CD84 DPT KCTD12 FCGR2A CMKLR1 TGFBI C1orf162 ARRB2 UQCRH SPRED1 INPP4A ACP5 MMP2 CSGALNACT2 DCN EFNB1 TYROBP FAP FGF7 DPYD PLXDC2 TREM2 LATS2 TIMP3

Column: mmc4.xlsx-Sheet1-Cluster3_sub-network2__one-layer_node_gene
Genes (39): D2HGDH CENPT ATAD3B LUC7L ANXA5 PPP1R12C GRIPAP1 ARL6IP5 EMB MRTO4 FKRP WNK2 KIFC3 SPG7 KMT5C B3GLCT NOC2L CAPN10 ACAP3 ARHGEF3 SERPINB1 CLASRP TMEM201 MZF1 DMPK ATAD3A CDK10 ATG4B PEX10 TAF1C AKAP17A HSPA1A DDX51 AURKAIP1 CPTP DHX34 IRF3 CDK3 SNRNP70

Column: mmc4.xlsx-Sheet1-Cluster3_sub-network3__one-layer_node_gene
Genes (29): CACNB1 NAPSA TSTD2 ALDH2 RNF181 MUC21 VAMP8 MALL BCAM TXNDC17 C16orf89 PLLP TMEM163 PPT2 RIMKLA KANK1 ENTPD3 B3GNT8 GDF15 TMEM150A CRTC1 SFTA2 BOK LRRC20 PSMB3 FOLR1 SLC48A1 GGCX TMSB10

Column: mmc4.xlsx-Sheet1-Cluster4_sub-network1__one-layer_node_gene
Genes (264): IKZF1 TBX2 CCR1 SPI1 RASSF2 ENG COLEC12 FBN1 ICAM2 LDB2 CD180 IL16 FXYD6 TRAM2 MRAS SIGLEC1 LRRK2 CD68 FABP3 KIAA0040 COL14A1 TAPBPL ARHGAP30 COL5A1 FNDC1 CD86 MAP4K1 GYPC WDFY4 MFAP4 HLA-B PTPN7 KCNAB2 ARAP3 LDLRAD4 CD74 OLFM1 FPR1 CLEC7A HLA-DOA SP140 PRELP HLA-E C1S TMEM119 TENM4 PSMB9 LCK MBNL1 PODN FCGR3A ACACB NTM RSAD2 C1QTNF1 COL6A3 CD300A OAS2 ANGPTL2 UNC5B ITIH5 RFLNB PCDHGC3 HLA-DPB1 IFI44 C1R GIMAP4 PLCL2 RIGI CPED1 TAGAP COL15A1 LIMS2 HTRA3 THBS2 ADAM28 INHBA HVCN1 OAS3 BLNK GAL3ST4 CDKN1B PTGS1 BATF2 RNASE6 DHX58 LAMA2 TMEM176B APOL3 SFRP2 DDX60 IGFBP5 REV3L NUAK1 SULF2 AXL HCK ARHGAP31 CASTOR1 ARHGEF9 ICAM4 SSC5D OSCAR CYTH4 TBC1D2B HLA-DRB5 BCL2A1 GAS7 CD248 GMFG PRRX1 CD82 ITGB7 CTSH SFTPC TNXB SEMA5A IFIH1 MSR1 KAZN MS4A4A HLA-DQA1 DOCK2 FTL COL4A4 MXRA5 GNPNAT1 HLA-F IRF8 LHFPL2 ITGA11 SLC15A3 VSIR COL16A1 HLA-DRB1 DNAJB5 SPARC IL3RA EHD3 DPYSL3 HDAC9 GUCY1B1 ADAMTSL2 CD6 BGN GLIPR2 IL2RB FN1 XAF1 SEPTIN4 ADAMTS2 ACKR3 MYO9B PHIP DACT1 VSIG4 SLC7A7 ITGBL1 SLIT3 SASH3 CD3E S100A8 OLFML1 DKK3 TUBB6 LPXN PALD1 SERPING1 MYLK PGF ERAP2 TLR1 GIMAP8 FLI1 LILRB2 THY1 TBC1D10C VCAN PLXND1 CYTH3 MSRB3 ZBTB44 IFI16 FPR3 CD3D CSF1R GIMAP6 ANTXR1 ABI3BP SAMD9 PSMB10 STK10 DIO2 AKR1B1 COL6A2 NDRG2 IL10RA GPNMB SLC1A3 SPP1 COL5A2 TMEM130 PTPRC PRNP CD300LF OLR1 HLA-DPA1 KIF26B S100A9 TNS2 SSPN SH3PXD2A NCKAP1L HLA-DOB HEPH SERPINE1 PIP4K2A PECAM1 TMEM204 SLCO2A1 IGSF6 UTRN EMILIN2 FGFR1OP2 C3AR1 CD4 CRTAP PIK3IP1 MS4A6A AMOT AFAP1L2 IFI35 HLA-DQB1 RASGRF1 ACVRL1 SP100 TFEC HAVCR2 ISLR MOXD1 PDGFRB ADH1B S1PR2 LTBP2 COL5A3 IFIT3 CLEC2D EMILIN1 SAMD9L IRF9 SFRP4 GCA PROS1 COL1A2 FCER1G AEBP1 ITGA5 CSF2RB BHLHE41 ITGAL POSTN CD163 PDGFRA RAI2

Column: mmc4.xlsx-Sheet1-Cluster4_sub-network2__one-layer_node_gene
Genes (18): CHD1 DMXL1 ATRX MAT2B DCP2 APC POLK ZSWIM6 ADM2 CDC42SE2 KIF2A RASA1 JMY ALG12 BDP1 PJA2 YTHDC2 SMPDL3A
